Paper: PMC10310458
Gene lists read by software from the paper's tables and supplementary files (Rummagene). Names were converted to human gene symbols, whatever the organism studied; row order is not kept.

Column: PRM2023-8870256.pdf-82-Unnamed_0
Genes (5): HK2, LDHA, PFKM, PKM, SLC2A4
